Paper: PMC12002218
Gene lists read by software from the paper's tables and supplementary files (Rummagene). Names were converted to human gene symbols, whatever the organism studied; row order is not kept.

Column: main.nxml-Table_II-Gene
Genes (9): RSAD2 SIGLEC1 IFIT1 ISG15 IFI27 ACTB POLR2A HPRT1 IFI44L

Column: main.nxml-Table_III-Gene
Genes (7): HLA-DPB1 HLA-DRB3 HPRT1 POLR2A ACTB HLA-DMB ANKRD22
